Paper: PMC12863603
Source: Rummagene, which extracts columns of genes from supplementary tables. Genes are given as human symbols even where the study used another organism, and not in the table's order.

Column: msse-58-473.nxml-TABLE_2-Primer_Name
Genes (6): B2M, CD36, GAPDH, HSPA1A, SOD1, SOD2
